Source: Rummagene, which extracts columns of genes from supplementary tables. Genes are given as human symbols even where the study used another organism, and not in the table's order.

Genes (21): TRPC3, PLD3, MME, PDYN, FAT2, FGF14, ELOVL4, TTBK2, PUM1, TMEM240, PRKCG, STUB1, ITPR1, ELOVL5, KCND3, CCDC88C, AFG3L2, SPTBN2, KCNC3, EEF2, TGM6
Column: 10048_2021_Article_662.nxml--Gene
Caption: mitochondrial trait. Several types of SCAs have been described in one family only (SCAs **1**)  Genes mutated in SCAs, and their tissue expression, cellular compartments, and functions that are affected by the mutationsKCNC3ITPR1TRPC3KCND3FGF14FAT2SPTBN2TTBK2PRKCGTMEM240PLD3ELOVL5ELOVL4PUM1STUB1CCDC88CAFG3L2EEF2PDYNTGM6MME

Paper: PMC8426233
